Source: Rummagene, which extracts columns of genes from supplementary tables. Genes are given as human symbols even where the study used another organism, and not in the table's order.

Genes (5): NPR3, CREB5, ARRDC3, SHC4, EFHC2
Column: 12985_2020_Article_1284.nxml--Gene_Name
Caption: To explore the potential endogenous targets of miR-876-5p involved in the EV-A7**1**  The down-regulated proteins identified by cDNA array from mock-infected and EV71-infected human blastoma SF268 cellsCREB5SHC4NPR3EFHC2ARRDC3

Paper: PMC7003331
